Source: Rummagene, which extracts columns of genes from supplementary tables. Genes are given as human symbols even where the study used another organism, and not in the table's order.

Genes (124): AADACL2, ABCA8, ACADL, ACKR1, ACSM1, ADGRF1, AFG2A, ALDH1L1, ANAPC15, AP3B1, ARSF, ASH2L, ATP13A3, BAIAP2L1, BBS4, C1QTNF3, C21orf140, C7orf57, CCDC54, CCDC87, CCDC88B, CDC20B, CDC42EP3, CDH12, CDKN2D, CKLF-CMTM1, CNDP1, COL5A2, COLEC10, COX7B, CSAG3, DAOA, DEFB108B, DEFB109B, DSC1, ENTPD5, ERAP1, FADS3, FBXL4, FBXO31, FGF9, FHAD1, GNRH1, GRP, GSR, HBZ, HMGN5, HNRNPCL2, IL33R, IQCF3, KANK1, KAT2A, KDM7A, KLK13, KRTAP27-1, KRTAP6-3, LBH, LGALS3, LMO7, LRRC39, LRRC74A, LSAMP, LVRN, MAGEB16, MAPK15, MRPS33, MS4A10, MSRA, MTUS1, NDUFA1, NDUFB3, NPY1R, NR1H2, OPLAH, OR10A2, OR11H12, OR2B3, OR52A1, OR5H14, PDE1C, PFKFB1, PHEX, PI3, POLR2M, POMT1, PRDM7, PRTG, RANGRF, RBFOX1, RBFOX2, RIBC1, RIMS1, RPIA, RPL11, RPL12, RPL26L1, RPL34, RPL36A, RPL36A-HNRNPH2, RPS24, RPS28, SARNP, SATL1, SDF4, SELENOK, SERPINA12, SH3BGR, SLC16A14, SLC38A11, SLC38A9, SNED1, SNTG1, SUSD5, SYNE1, SYNE2, TMA7, TMEM176A, TNFSF13B, VHLL, VIM, XYLB, ZNF214, ZNF226, ZW10
Column: Table_2.DOCX-0-Gene_Symbol
Caption: Of these, 374 genes were up-regulated (Supplementary Table 1), and 136 genes were down-regulated (**Supplementary Table 2**)  Differentially Downregulated ProbeID or Genes in COVID Group  Click here for additional data file

Genes (19): ACKR1, CCL5, COX7B, CTSH, CXCL5, GNLY, H1-5, H2AC11, HBZ, LBH, LGALS3, MSRA, PPBP, RAB27B, RAP1GAP, RPIA, SYNE2, TLR6, TMEM176A
Column: fped-10-834771.nxml--Unnamed_1
Caption: −2.24 and −2.4, respectively. The upstream regulators and their target molecules are depicted in **Table 6**  Key upstream regulatorsE2F3CKAP2LLARP1PDCD1NUPR1

Genes (5): CKAP2L, E2F3, LARP1, NUPR1, PDCD1
Column: fped-10-834771.nxml--Unnamed_0
Caption: −2.24 and −2.4, respectively. The upstream regulators and their target molecules are depicted in **Table 6**  Key upstream regulatorsE2F3CKAP2LLARP1PDCD1NUPR1

Genes (34): ACER3, ANO6, CCL5, CMTM5, CTSH, CX3CR1, CXCL5, DNM3, FEM1C, GLIPR1, GNLY, GUCY1B1, H1-5, H2AC11, H2BC14, H3C8, HLA-DPA1, KIF20B, MPEG1, MYBL1, NSF, NUSAP1, PIGF, PPBP, PTGDR, RAB27B, RAP1GAP, RPS26, SH2D1B, SLC9A9, SNX2, TLR6, TYROBP, ZNF791
Column: Table_1.DOCX-0-Gene_Symbol
Caption: group using Transcriptome Analysis Console (TAC 4.0) software. Of these, 374 genes were up-regulated (**Supplementary Table 1**)  Differentially Upregulated ProbeID or Genes in COVID Group  Click here for additional data file

Genes (34): ANXA2, ARHGAP42, ARPC2, C1orf21, CAPN2, CEP135, CFL2, CIITA, ERO1A, FADS2, FEM1C, FGL2, H2AC14, H2AC4, H2BC9, H3C3, H4C12, HACD4, HSP90AA1, KLHL9, KLRC2, KLRD1, METAP1, MGST3, MS4A7, NSA2, P4HB, PLK1, RHOC, RUFY1, RUMY2, TLR1, TUBA1B, UBE2T
Column: Table_1.DOCX-1-Gene_Symbol

Genes (27): CRTAP, EMD, ENPP4, GNPTAB, GPR65, H2AC15, H2BC11, H2BC12, H3C15, KLRF1, MAPDA, MTHFD2, PTCD3, RASA1, RESF1, RPN1, RPS3A, RRM2, RUMY1, SCAF11, SENP5, SLC39A9, SLC9D1, SMAD5, TFEC, TOMM70, WASHC4
Column: Table_1.DOCX-2-Gene_Symbol

Genes (29): ABHD5, ARMC10, ARPP19, BLZF1, C12orf76, CCT8, CPLANE1, DEPDC1, EIF2A, H2BC17, H3C11, IDH1, JAK2, LACTB, LENG8, PCNX4, PEA15, PSMD8, PTK2, PTTG1IP, RB1CC1, RDX, RUMY3, SLAMF7, SLC16A6, SLC2A1, SMURF2, TYW1, ZNF800
Column: Table_1.DOCX-3-Gene_Symbol

Genes (33): APOBEC3G, ARHGAP18, AUP1, CCDC88A, CLIP4, DMXL2, DUSP6, GBP5, GK5, GTF2A2, GTPBP2, H2AC8, H4C11, KLRB1, PHAF1, PRPF40A, PUM3, RAB10, RAD51AP1, RCC2, SH3GLB2, SLC35F5, SLC46A2, SMNDC1, SOCS4, TMPO, TNFSF14, TSPAN13, USP24, USP28, VDAC1, VDAC3, ZNF708
Column: Table_1.DOCX-4-Gene_Symbol

Genes (44): AP3M1, AQP1, ARFGEF2, C3orf62, CCP110, CEP78, CERS2, CHAMP1, DNAJA1, EDEM3, EFHC1, G2E3, GNA13, HLA-DPB1, ITPRID2, KCNE3, LMAN2L, LMBRD1, LPCAT1, MFAP3L, MIS18BP1, MTMR6, NAP1L1, NCKAP1, NPIPA1, PPIL4, PTPN12, RASGEF1B, RIPOR1, RTN1, RYK, SEC63, SLC25A24, SNAP23, SSR1, STAT4, TGOLN2, TMEM154, TMEM184B, TMEM39A, TPRA1, TRAPPC12, ZNF28, ZNF611
Column: Table_1.DOCX-5-Gene_Symbol

Genes (33): ACAT2, ATP1B3, BCAS3, BTG3, C2CD3, CCNA2, CDK13, DACT1, DDHD1, ENSA, FAM89B, H1-2, H4C8, KIF2C, KPNA2, LIMA1, LRRC28, MED31, MEF2C, MINDY3, NUBPL, OSBPL3, REL, RINT1, RRM2B, SGK3, SLC30A1, THADA, TMEM184C, TRIM59, TTI1, TUBA1C, ZEB2
Column: Table_1.DOCX-6-Gene_Symbol

Genes (33): BTBD1, CCNT2, CEP85, CMKLR1, CTDSPL, DCLRE1C, F8, FAM53B, GTF3C3, H2AC6, IRF8, LIPA, LRIF1, NHLRC2, OSTM1, PAICS, PGAP1, PI4KB, PML, PPP2CA, PRCP, PTGR2, QNG1, RAB8A, RASSF4, RELCH, RSRC2, SNX6, STPG1, SURF4, TUBGCP3, TXNDC11, ZBTB26
Column: Table_1.DOCX-7-Gene_Symbol

Genes (35): ABHD13, AKAP8L, ARL15, ATAD2B, ATRAID, C3orf38, CDC42EP2, DHX32, EAPP, ERP44, H2BC13, H2BC18, H4C9, MAGT1, MEF2D, MLX, NACC2, NARS1, NPIPB11, OSBPL11, PACC1, PIGA, PSMD6, RAP1GDS1, RNF169, RRM1, SLC46A3, SMC5, STT3A, THEMIS2, TMEM259, UEVLD, WDR12, ZDHHC20, ZNF562
Column: Table_1.DOCX-8-Gene_Symbol

Genes (19): BICRAL, BTK, CCDC59, CD86, CLOCK, FOXK2, GNAI3, HNRNPA0, MAD2L1, PPP6C, PRMT5, RAB1B, RNF181, SHCBP1L, SPIDR, SURF4, UVRAG, YWHAE, ZNF571
Column: Table_1.DOCX-9-Gene_Symbol

Paper: PMC9084610
